Paper: PMC12060445
Source: Rummagene, which extracts columns of genes from supplementary tables. Genes are given as human symbols even where the study used another organism, and not in the table's order.

Column: main.nxml-Table_2-Gene
Genes (16): SIGLEC7, CPA6, SVBP, SYCP1, RALGPS2, KLHL28, SP8, GAB4, VWDE, APCS, PTCD2, MDGA1, ZFP62, CDC42EP1, CAMK2B, HTRA2
